Paper: PMC3560109
Source: Rummagene, which extracts columns of genes from supplementary tables. Genes are given as human symbols even where the study used another organism, and not in the table's order.

Column: 1756-0500-6-8.nxml--Gene_Symbol
Caption: was utilized for analysis of peripheral blood samples collected as part of a phase **1**  Whole blood transcripts most frequently upregulated by IFN beta-1aaUSP18SIGLEC1SPATS2LIFI44LHERC5SERPING1RSAD2IFI44OAS3OASLIFIT1RTP4HERC6IFIT3OAS1ISG15MX1DDX60OAS2LY6E
Genes (20): RSAD2, SPATS2L, IFI44, IFI44L, IFIT3, USP18, SIGLEC1, IFIT1, OAS3, LY6E, OAS2, SERPING1, RTP4, OASL, HERC6, OAS1, MX1, HERC5, DDX60, ISG15
